Paper: PMC11326176
Gene lists read by software from the paper's tables and supplementary files (Rummagene). Names were converted to human gene symbols, whatever the organism studied; row order is not kept.

Column: media-1.pdf-2-Human_DEG
Genes (28): CFLAR, MGST1, HLA-A, CASP1, PRNP, APOE, RNF145, ARAP2, CTSS, EHD4, FST, GCNT2, NPC2, SFRP1, SKAP2, EFEMP1, PTPRC, SLC44A1, SERPINB6, PJA2, CTNNA1, LYST, RSRC1, FYB1, ANXA4, C1QC, TMEM176A, CP
